Paper: PMC6413549
Source: Rummagene, which extracts columns of genes from supplementary tables. Genes are given as human symbols even where the study used another organism, and not in the table's order.

Column: AJA-21-121.nxml--Processes
Caption: **Table 2**  Key proteins showing an increasing trend of expression from fraction 1 (F1: most immature) through faction 4 (F4: most mature) involved in structural assembly of spermatozoa, spermatogenesis, reproduction, sperm motility, energy metabolism, and oxidation–reduction processesReproduction and spermatogenesisADAM30AK7ATP1A4BSPH 1CABYRCCINGAPDHSIDH1IZUMO1KCNU1RSPH 1SPACA1SUN5Sperm motilityCCDC39DNAH1Cilium morphogenesis, axoneme assembly and cilium movementDNAI2SEPT7Cell recognitionCRTAC1DYNLL2Carboxylic acid metabolic processACAD8ALDH9A1CRATDPEP1GSTO2HIBCHMUTOxidation-reduction processCHDHHTATIP2SLC25A4
Genes (27): ACAD8 ADAM30 AK7 ALDH9A1 ATP1A4 CABYR CCDC39 CCIN CHDH CRAT CRTAC1 DNAH1 DNAI2 DPEP1 DYNLL2 GAPDHS GSTO2 HIBCH HTATIP2 IDH1 IZUMO1 KCNU1 MMUT SEPTIN7 SLC25A4 SPACA1 SUN5
